Paper: PMC12439148
Gene lists read by software from the paper's tables and supplementary files (Rummagene). Names were converted to human gene symbols, whatever the organism studied; row order is not kept.

Column: jitc-13-9-s001.docx-0-Gene
Genes (5): GAPDH GZMB HLA-A HLA-B HLA-C
